Paper: PMC5766829
Gene lists read by software from the paper's tables and supplementary files (Rummagene). Names were converted to human gene symbols, whatever the organism studied; row order is not kept.

Column: mmc2.xlsx-MissenseVariants-Target
Caption: studies have identified polymorphisms in GPCRs that lead to variable or adverse drug response (**Table S2**)  Table S2. Reported Receptor Variant-Drug Response Associations, Related to Figures 2 and 4
Genes (16): GLP1R, HTR2B, HRH2, HTR1B, CNR1, LHCGR, ADRB2, SSTR5, OPRM1, ADRA1A, CASR, FSHR, AGTR1, ORM1, ADRB1, DRD3

Column: mmc4.xlsx-GPCR_drug_targets_n_108-gene
Caption: GPCR drug targets that are in clinical trials are provided in Table S3 and **S4**  Table S4. Complete Variant Table of Clinically Relevant GPCR and Functional Annotations, Related to Figures 1, 2, 3, 4, 5, 6, and 7
Genes (106): SCTR, LHCGR, CYSLTR2, DRD3, PTGER1, HTR1E, AVPR1A, HTR5A, SSTR5, EDNRA, CASR, CHRM3, ADRA2A, ADRA2C, ADRA1A, CHRM2, PTGIR, HTR1F, AVPR1B, HTR1A, HTR1B, MTNR1B, HRH1, DRD5, TRHR, HCAR2, PTGER2, HRH2, CCKAR, CHRM5, CCR5, SSTR2, ADORA2B, HTR6, DRD1, TMIGD3, HTR2A, ADRA1B, P2RY2, ADORA2A, SSTR4, HTR1D, ADRB2, CHRM1, NTSR2, S1PR5, GHRHR, TACR1, GCGR, TAAR1, PTGER3, HCAR3, CALCR, HTR7, HRH3, GRM5, CHRM4, S1PR1, PTGER4, P2RY12, CRHR1, HTR2B, OPRD1, CNR2, PTAFR, ADRB3, CCKBR, CYSLTR1, OPRK1, CNR1, GLP1R, ADORA1, OXTR, HCRTR1, FSHR, SMO, HTR4, AGTR1, ADRA1D, F2R, SSTR1, PTGFR, GABBR1, FFAR1, BDKRB2, GABBR2, EDNRB, MTNR1A, CXCR4, AVPR2, GPR35, TSHR, TBXA2R, HCRTR2, PTH2R, ADRB1, HTR2C, PTH1R, PTGDR2, OPRM1, DRD4, GNRHR, GLP2R, MC2R, DRD2, BDKRB1

Column: mmc4.xlsx-GPCR_trial_targets_n_66-gene
Genes (66): GPR119, OPRL1, FZD10, GRM4, CXCR1, MC3R, GRM7, HRH4, CCR4, CCR1, MC1R, NPY4R, CRHR2, CCR2, MAS1, GPR55, AGTR2, P2RY11, GHSR, CXCR2, P2RY10, P2RY4, RXFP1, LGR4, LTB4R, P2RY14, GPBAR1, NPY5R, TACR2, P2RY13, CX3CR1, FZD7, TACR3, LGR5, P2RY8, LPAR4, GRM6, CCR9, C5AR1, GRM2, LPAR6, NPY2R, GRM1, MCHR1, GIPR, RXFP2, P2RY6, GPR84, VIPR2, APLNR, F2RL3, MC5R, CALCRL, GRM8, MC4R, GRM3, FZD8, LPAR1, MLNR, P2RY1, CMKLR1, FFAR2, CCR3, PTGDR, F2RL2, VIPR1

Column: mmc4.xlsx-Ligand_Binding-gene
Genes (53): HCRTR2, P2RY12, P2RY2, GLP2R, ADORA1, ADRA1A, HTR5A, OPRM1, HTR2A, DRD2, CHRM1, ADRA1B, DRD5, DRD1, NTSR2, OPRK1, CRHR1, CHRM5, DRD3, ADRA1D, ADRB3, HTR7, HTR4, HTR1A, CXCR4, DRD4, OPRD1, HTR1F, ADRB2, FFAR1, CHRM2, S1PR1, ADRA2C, GLP1R, SCTR, F2R, GHRHR, HTR1E, SMO, S1PR5, HTR2B, AGTR1, HTR1D, HTR6, HTR1B, HCRTR1, GCGR, ADORA2A, ADORA2B, TMIGD3, ADRB1, CCR5, CNR2

Column: mmc4.xlsx-Gprotein-Arrestin-gene
Genes (105): TBXA2R, TSHR, OPRD1, HRH2, EDNRA, GHRHR, PTGER1, HRH3, PTH1R, GNRHR, FSHR, HTR2B, CCKAR, AGTR1, CNR2, SSTR2, HTR2A, TRHR, AVPR1B, CHRM5, MC2R, HCRTR1, LHCGR, ADRB3, CRHR1, NTSR2, ADORA1, ADRA1A, AVPR1A, CHRM3, OPRK1, PTGER3, HRH1, SCTR, FFAR1, TMIGD3, SSTR5, ADRA1D, HTR1D, F2R, HTR1F, HTR2C, CYSLTR1, SSTR1, PTAFR, PTGFR, ADRB1, HCRTR2, TAAR1, HCAR2, CCR5, GLP2R, SSTR4, MTNR1B, DRD1, HTR1B, DRD5, ADRA1B, GLP1R, CYSLTR2, GRM5, DRD4, GPR35, TACR1, GABBR2, GCGR, DRD3, P2RY12, OXTR, GABBR1, BDKRB2, OPRM1, AVPR2, SMO, BDKRB1, HTR5A, HTR4, CHRM1, HTR1A, CXCR4, ADORA2A, DRD2, S1PR1, ADRB2, PTH2R, PTGDR2, ADRA2C, PTGER2, MTNR1A, HTR1E, P2RY2, CALCR, PTGIR, CHRM2, CCKBR, HCAR3, PTGER4, ADORA2B, CASR, CNR1, CHRM4, HTR6, S1PR5, HTR7, EDNRB

Column: mmc4.xlsx-PTM_sites-gene
Genes (67): AGTR1, OPRM1, HTR7, S1PR1, HTR2A, CHRM5, CALCR, LHCGR, SSTR1, SCTR, PTGER2, GPR35, GABBR1, ADRB2, OPRD1, CNR2, TRHR, EDNRB, EDNRA, HTR1D, HRH1, CCKBR, DRD3, TACR1, SSTR5, F2R, FSHR, CXCR4, TSHR, CASR, DRD4, HTR1A, P2RY12, CCKAR, PTH2R, CHRM2, PTH1R, PTGDR2, AVPR1B, ADRA1B, GABBR2, ADORA2A, DRD2, HTR1F, CCR5, PTGIR, OPRK1, HTR5A, SSTR2, TAAR1, HCRTR1, DRD1, GLP1R, HTR2B, CHRM1, FFAR1, CNR1, PTGER4, ADRA1D, CYSLTR1, GCGR, AVPR1A, P2RY2, GRM5, ADORA1, HCRTR2, HTR1B

Column: mmc4.xlsx-Microswitches_and_sodium_pocket-gene
Genes (90): CNR1, OXTR, SSTR5, HRH2, HCRTR1, FSHR, SSTR4, TSHR, ADORA2A, CCKAR, BDKRB1, HTR7, ADORA2B, ADRA1B, PTGDR2, PTGIR, HTR1E, CXCR4, CHRM3, SCTR, OPRD1, DRD3, HCRTR2, HTR1F, DRD2, HCAR3, HTR1D, EDNRB, CNR2, TACR1, CCKBR, CASR, MC2R, DRD5, PTGER4, TAAR1, ADRB3, F2R, CHRM1, CCR5, TBXA2R, AVPR2, P2RY12, GPR35, BDKRB2, HTR4, AGTR1, GNRHR, NTSR2, TRHR, OPRK1, HTR6, SMO, ADRA1A, P2RY2, AVPR1B, CYSLTR2, FFAR1, HTR2B, MTNR1B, PTGER2, CYSLTR1, HTR5A, SSTR2, PTH2R, S1PR5, PTGFR, AVPR1A, ADORA1, SSTR1, ADRA1D, MTNR1A, S1PR1, PTAFR, HTR1A, PTGER3, HRH1, HCAR2, TMIGD3, LHCGR, HTR1B, HRH3, ADRB1, GRM5, CHRM5, EDNRA, OPRM1, HTR2A, ADRB2, DRD4

Column: mmc5.xlsx-TranscriptID_mapping-ENSG
Caption: each receptor harbors at least one polymorphism in 23% of the known functional sites (**Table S5**)  Table S5. Number of Affected Individuals and Fraction of Mutations in Known Functional Sites in GPCR Drug Targets and ID Mapping, Related to Figures 6 and S4
Genes (386): GPER1, GPR32, GRM4, LPAR6, PROKR1, OPRK1, ADRB2, TAS1R1, HCRTR1, LPAR2, GPR75, AVPR2, GPR135, OPRM1, GPR39, HTR1F, TAS1R3, GPR15, GRM2, NPY2R, TAAR9, GPR42, P2RY8, ADGRA2, MRGPRG, GPR101, HTR4, ADRA2C, GPR149, ADGRL4, FZD6, CELSR2, CHRM3, CCR7, TAS2R13, ACKR2, GALR1, P2RY2, GPR84, TAS2R46, TAAR5, MCHR2, GPR61, TAS2R38, MC5R, CXCR3, XCR1, TAS2R9, VIPR1, GPR151, LPAR3, GHSR, FZD4, OPN1SW, CCR9, LGR6, ADGRL1, GPR158, TAAR1, BDKRB2, GPR63, ACKR3, NPY1R, TAS2R30, GPR3, HRH4, CCR5, GPR174, GPR22, FPR1, GPRC5B, GPR119, CCR4, RXFP4, HRH3, GPR87, EDNRA, ADGRE3, FZD3, TAAR6, ADGRD2, GPR146, NTSR1, CELSR1, TAS2R3, PTAFR, SUCNR1, ADGRG2, CCR2, GPR141, GPR37, GPR18, GABBR2, ADGRF5, MRGPRD, FFAR3, GPR85, MRGPRX3, S1PR2, GPR27, LPAR1, ADGRB2, GNRHR, P2RY11, TAS2R42, TPRA1, CYSLTR2, OPN3, TAS2R19, TAS2R5, GPR157, EDNRB, ADRA1A, FFAR1, ADGRE1, NPFFR1, DRD1, ACKR4, ADGRL2, NPSR1, TACR3, GPR83, TAS2R50, CXCR5, SSTR1, ADGRA1, GPR33, GLP1R, PTGER3, GPR173, ADGRG3, GPR143, F2RL2, GPR65, GPR139, ADGRV1, CALCR, CCR1, GPR153, OPRD1, BDKRB1, AVPR1B, ADGRF3, C5AR1, HTR1B, OPN1LW, TAS2R40, GRM3, GPRC6A, TBXA2R, GPRC5D, PTGER4, ADRA2A, MRGPRX1, HTR2C, RXFP3, TAS2R4, P2RY13, GPBAR1, TAS2R20, TAS2R41, MRGPRE, GPR107, OPRL1, ADGRF4, NPFFR2, LGR4, MAS1L, CCR3, HCRTR2, FZD9, LPAR4, RXFP1, FZD7, ADGRE5, ADGRA3, QRFPR, S1PR3, CHRM2, BRS3, ADRB3, GHRHR, LGR5, CHRM4, MC2R, TAS2R8, NMBR, NPY5R, PTH1R, F2RL3, HCAR1, GPR62, ADGRB3, GPR82, HTR2B, ADGRL3, ADGRG1, MAS1, CCR10, OPN5, GPR142, GRM8, C5AR2, MC3R, CRHR2, PTH2R, CNR2, TAS2R43, HRH1, FZD2, TAS2R10, FPR2, GPR137, HCAR2, CELSR3, GPR31, GPR25, ADGRG7, PTGDR, GPR6, GPR45, FSHR, GRM1, ADRA1D, MRGPRF, LHCGR, NMUR1, GPR160, GPR156, NPBWR2, DRD5, SSTR4, S1PR5, HTR1E, P2RY10, AVPR1A, GPR20, TAS2R39, F2R, PTGER2, TAAR8, CXCR1, MC1R, GCGR, DRD2, RHO, SSTR5, TACR1, FZD8, GPR26, CYSLTR1, CCR8, ADORA2A, CMKLR2, MTNR1A, MCHR1, GPR88, PROKR2, P2RY1, GPR17, ADGRF1, FZD5, P2RY4, HTR2A, RXFP2, AGTR1, GABBR1, PTGER1, LPAR5, PTGIR, HCAR3, CALCRL, ADGRG6, HTR1D, ADORA2B, SMO, MC4R, APLNR, CHRM5, GPR132, MLNR, P2RY14, F2RL1, CNR1, S1PR1, OXGR1, P2RY6, OXTR, ADORA1, ADRB1, S1PR4, GPR152, CRHR1, GALR2, TAAR2, OXER1, TAS2R31, GPR35, GPR12, GPR150, CX3CR1, GPR161, AGTR2, ADGRD1, GPR162, CCKAR, OPN4, ADRA1B, ADGRE2, GRM6, GPR176, TRHR, GPR78, LTB4R2, GPR68, FPR3, DRD4, GPR55, NMUR2, TAS2R16, TAS2R1, UTS2R, TACR2, HTR6, GALR3, MTNR1B, GPRC5C, PRLHR, GPR52, ACKR1, ADGRG4, CASR, ADCYAP1R1, NPY4R, FZD1, GPR34, GPR183, ADGRG5, FFAR2, MRGPRX4, CHRM1, FFAR4, HTR5A, GRM5, CXCR4, GPR37L1, PTGDR2, MRGPRX2, TAS1R2, CCRL2, GPR50, PTGFR, GPRC5A, GPR21, GPR171, NTSR2, GPR4, TAS2R7, ADGRB1, CXCR2, VIPR2, GRM7, GPR19, LTB4R, HTR7, DRD3, TSHR, ACKR5, SSTR2, FZD10, HTR1A, TMIGD3, SCTR, GLP2R, CMKLR1, GRPR, KISS1R, GPR148, C3AR1, CCKBR, GIPR, CCR6, HRH2, TAS2R60, CXCR6, P2RY12

Column: mmc5.xlsx-TranscriptID_mapping-gene
Genes (392): TAAR8, TAS2R50, S1PR3, CXCR4, MRGPRX3, F2R, GIPR, TAS2R31, MRGPRD, GPR65, OPRK1, ADGRG6, CHRM5, GPR149, P2RY11, TAS2R13, CALCRL, TAS2R8, MLNR, GRM1, P2RY12, CCKBR, ADGRL2, GRM4, GPR141, HCAR3, FZD2, GPR88, RXFP2, TAAR2, OXGR1, GPRC6A, HCRTR2, TAS2R10, KISS1R, TAAR6, ACKR5, ADGRA2, FZD8, GPR83, P2RY2, ADGRG2, GRM5, OPN5, P2RY8, S1PR5, ADGRE1, ADRB2, OPRD1, GABBR2, GPR85, GPR150, GPR132, NPBWR2, RXFP4, ADGRL1, GNRHR, GPR35, GPR173, OPN1LW, GPR142, CXCR3, LGR5, TAS2R19, F2RL3, NMBR, TAS2R41, HRH2, ADGRB2, OPRL1, GPR157, OPN1MW, DRD3, EDNRB, DRD4, CYSLTR2, ADRA2C, CELSR3, ADGRE3, TACR1, GPR62, TAS2R39, GPR156, OPN1SW, PRLHR, CYSLTR1, VIPR2, F2RL2, CCR6, HRH4, GPR143, GPR160, ACKR1, ACKR4, MC3R, EDNRA, TAS1R3, UTS2R, HTR2B, FZD3, TACR2, GALR3, GPR31, HRH3, FPR3, GPR55, LPAR3, HTR1A, GALR2, PTGDR, TAS1R1, GPR179, NPFFR2, RHO, TAS2R46, GPR151, ADORA1, ADGRG5, C5AR2, ACKR2, HTR1E, GPR68, BRS3, GABBR1, GPR45, S1PR2, HTR2C, GPR174, GLP1R, NMUR1, MC2R, P2RY13, P2RY6, MTNR1A, TAS2R16, AVPR1A, AVPR2, OPRM1, CHRM2, BDKRB1, MAS1L, P2RY10, FZD9, PTGER1, MCHR1, GPRC5C, ADORA3, CXCR6, MRGPRX4, PROKR2, FSHR, ADGRF1, NPY2R, ADRB1, CCR7, AGTR1, FFAR4, GPR148, OXTR, GPR87, FZD10, MCHR2, GPR139, TAS2R9, LGR4, DRD1, CCR3, GPR20, NPFFR1, CCR2, CCRL2, CASR, CCR10, BDKRB2, GLP2R, TAAR5, GHSR, GPR78, GPR84, TAS2R5, CALCR, LTB4R, CELSR1, TRHR, SUCNR1, GRM6, HTR2A, TAS2R3, TSHR, CX3CR1, GRM7, S1PR1, ADORA2A, PTH2R, XCR1, SSTR1, HTR4, TAS2R14, CCR8, GPR107, ADGRL3, GPR17, GPR25, GPR61, GPR37L1, GPR146, GPR34, CCR1, ADGRE2, FFAR2, FZD4, TAS2R20, MRGPRX2, CCKAR, MRGPRE, FZD6, TAS2R1, P2RY4, GHRHR, APLNR, GALR1, NTSR2, GPRC5A, OPN4, ADGRG4, GCGR, GPR137, GPR75, TAS2R43, ADRA1A, GPR135, TAS2R30, GPR33, ADGRA1, RXFP1, GPR32, TAS2R42, HTR6, PTAFR, NPY1R, GPR3, GRM2, LPAR1, SSTR5, FFAR3, PTGFR, ADGRA3, CXCR1, GPR26, GPRC5B, ADGRF5, NPBWR1, PTGIR, PTGDR2, CELSR2, GPR176, ADGRG3, FZD1, GPR63, LTB4R2, GPR52, GPR158, GPR183, LGR6, MRGPRG, DRD5, ADGRG7, C3AR1, ADGRB3, GPR22, GPR50, HCAR1, CCR4, GPR161, P2RY14, GPR119, GPR12, MTNR1B, FFAR1, GPR162, GPRC5D, TAS2R60, CMKLR2, QRFPR, MRGPRF, TAS2R4, AGTR2, CXCR2, FPR2, ADRA2A, FZD5, GPR42, MAS1, GPR153, LPAR4, SMO, MC1R, PTH1R, SSTR4, HTR7, GPR37, GPR6, NMUR2, ADRA2B, ADRA1B, ADGRB1, GPR101, P2RY1, AVPR1B, GRM3, ADGRG1, GPR27, ADGRL4, HCAR2, TAAR9, GPR21, HCRTR1, NPSR1, CRHR2, ADGRD1, HTR5A, TAS2R7, TUBB3, ADRA1D, OPN3, CMKLR1, OXER1, SSTR2, CHRM1, CNR1, ADRB3, TAAR1, C5AR1, LPAR5, GPR39, NTSR1, LPAR6, MC5R, FPR1, ADGRD2, GPBAR1, DRD2, TBXA2R, PROKR1, GRPR, NPY4R, LPAR2, ADGRF4, PTGER3, NPY5R, SCTR, LHCGR, ADGRF3, CXCR5, RXFP3, GPR19, TACR3, PTGER4, GPR18, CNR2, CRHR1, SSTR3, S1PR4, GPR15, VIPR1, FZD7, MRGPRX1, TAS1R2, MC4R, GRM8, CCR9, TPRA1, HTR1B, ADCYAP1R1, PTGER2, TAS2R40, CCR5, GPER1, ADGRV1, F2RL1, ADORA2B, HTR1F, HTR1D, HRH1, TAS2R38, CHRM3, GPR171, GPR4, CHRM4, GPR152, GPR82, ACKR3

Column: mmc1.xlsx-approved_agents_n_475-Gene
Caption: targets, with an additional 66 receptors targeted by agents that are/were in clinical trials (**Table S1**)  Table S1. Drug-GPCR Interaction Data, Related to Figures 1, 2, 3, 4, 5, 6, and 7
Genes (109): TAAR1, CNR2, GRM5, PTGDR2, OPRD1, NTSR2, EDNRB, SCTR, ADRB2, PTGIR, ADRA1B, CRHR1, GPR35, DRD4, CYSLTR2, HTR5A, EDNRA, HTR1E, SSTR3, S1PR5, CHRM4, TBXA2R, GABBR1, CXCR4, SSTR1, ADORA2A, HTR1B, PTGFR, ADRA2B, DRD5, HTR2B, HTR1D, SMO, GLP2R, HRH1, FFAR1, PTGER1, CALCR, HCAR3, HTR2A, PTH1R, ADRB1, CCKAR, OPRK1, SSTR5, ADRA1D, CHRM3, ADORA3, CCKBR, ADRA2A, ADRA2C, AVPR1B, HTR7, HTR1A, HCRTR1, PTGER3, ADRB3, DRD1, CYSLTR1, HTR1F, CNR1, FSHR, OXTR, CHRM5, ADRA1A, PTAFR, SSTR2, HRH3, PTGER2, HTR4, ADORA1, TSHR, GABBR2, HCAR2, GLP1R, AVPR1A, MC2R, PTH2R, MTNR1B, PTGER4, GNRHR, CHRM2, NR1H4, F2R, S1PR1, GHRHR, AGTR1, OPRM1, HTR6, CCR5, HRH2, CHRM1, TACR1, SSTR4, BDKRB2, CASR, ADORA2B, MTNR1A, HTR2C, HCRTR2, DRD3, AVPR2, LHCGR, P2RY12, TRHR, DRD2, GCGR, BDKRB1, P2RY2

Column: mmc1.xlsx-agents_in_trials_n_542-Gene
Caption: targets, with an additional 66 receptors targeted by agents that are/were in clinical trials (**Table S1**)  Table S1. Drug-GPCR Interaction Data, Related to Figures 1, 2, 3, 4, 5, 6, and 7
Genes (165): CCR3, P2RY2, CNR1, HTR2A, HCRTR1, MTNR1A, ADORA1, DRD3, ADRA1A, P2RY6, MLNR, MC1R, HTR7, CRHR2, CXCR2, SSTR5, GHRHR, MC2R, OXTR, PTGER2, DRD4, OPRD1, F2RL2, MCHR1, RXFP2, ADRA1D, GRM5, VIPR1, CCR9, SSTR1, EDNRB, F2RL3, GLP1R, AVPR1A, HCRTR2, CHRM1, FFAR2, SCTR, AVPR2, TACR2, HTR2B, OPRM1, S1PR1, GHRH, TBXA2R, HTR1B, P2RY14, GPR119, GLP2R, HTR4, HRH1, P2RY12, NPY5R, HRH4, TACR1, MC5R, CRHR1, GPR35, VIPR2, ADRA2C, ADRB1, CCR5, AGTR2, DRD5, MC3R, LTB4R, LPAR6, PTGIR, CHRM2, C5AR1, CX3CR1, SMO, ADRB2, MTNR1B, GNRHR, MC4R, GABBR1, GABBR2, GRM3, PTGER1, SSTR4, GHSR, EDNRA, CCR1, AVPR1B, CXCR4, HTR1A, PTGER4, CHRM3, GPBAR1, OPRL1, CXCR1, ADORA2B, CHRM4, LGR5, P2RY13, CMKLR1, GRM2, BDKRB2, SSTR3, HTR1F, GPR84, P2RY4, CCKBR, AGTR1, DRD2, LHCGR, HTR1D, PTGDR, NPY2R, P2RY11, ADRA2A, FZD7, LPAR1, RXFP1, CALCRL, GRM1, APLNR, HCAR2, GRM4, SSTR2, GRM8, P2RY10, OPRK1, CCR2, GRM6, PTGER3, FZD8, FFAR1, DRD1, PTH1R, HTR6, CYSLTR1, FZD10, ADRA2B, CALCR, P2RY8, ADORA3, TAAR1, HTR2C, ADRA1B, GRM7, FSHR, LPAR4, CNR2, ADRB3, MAS1, F2R, GCGR, P2RY1, HRH3, CASR, PTGDR2, GPR55, PTGFR, TACR3, CCR4, HRH2, CCKAR, PTH2R, GIPR, HCAR3, ADORA2A, LGR4, CHRM5
